Paper: PMC6429094
Source: Rummagene, which extracts columns of genes from supplementary tables. Genes are given as human symbols even where the study used another organism, and not in the table's order.

Column: ijms-20-01092.nxml--Gene
Caption: as previously described [39]. The primer sequences used in the experiment are shown in **Table 1**  Primer sequences for quantitative real time-PCRFN1uPARVEGFACA-IXGLUT1PDK1LDHA
Genes (6): VEGFA, CA9, LDHA, FN1, PDK1, SLC2A1
